Paper: PMC9047300
Gene lists read by software from the paper's tables and supplementary files (Rummagene). Names were converted to human gene symbols, whatever the organism studied; row order is not kept.

Column: 12885_2022_9458_MOESM2_ESM.xlsx-Sheet1-Supplementary_table_2_Differentially_expressed_IRGs_in_laryngeal_cancer_by_DESeq2
Caption: In this study, 111 laryngeal cancer and 1**2**  Additional file 2: Supplementary Table 2. Differentially expressed IRGs in laryngeal cancer by DESeq2
Genes (250): LGR5, CCL5, TNFSF18, AQP9, PDGFB, CSF2, LOC102724971, AR, CXCL12, CXCL10, PRLR, NTF3, MIA, SORT1, SEMA3D, BMP8A, NRG1, CLDN4, RXFP1, CLEC11A, SCGB3A1, GAL, TGFB1, TPT1, SEMA3E, F2R, CD1C, PROC, SEMA3C, RORC, CNTFR, ROBO2, AZGP1, CD1E, CHP1, HLA-DOB, INHBE, PTH2R, ARRB1, LTBP2, PTX3, TNFRSF17, MC1R, SLC11A1, BST2, APLN, CXCL8, CXCL11, XCL1, ESRRG, LTBP1, TUBB3, TNFRSF10C, TFRC, TNFRSF8, OSM, FOS, IL1R2, TNFRSF11A, SPP1, VAV2, ARTN, BIRC5, IL12A, IL17D, RAC3, MAP3K8, CCL7, VAV3, TNFSF4, PGF, IL31RA, IL22RA2, NLRX1, MSR1, AMH, GREM1, TNFRSF4, IL38, RARG, INHBA, NGF, PPARG, CTLA4, ISG15, CXCL5, IL36G, LEPR, TNFAIP3, TGFB3, LTB, MMP9, TYMP, IL34, ANGPTL1, HLA-F, NR4A2, PLXND1, GDNF, CYSLTR2, CYSLTR1, ICOS, NR4A1, SSTR2, TFR2, PLXNA1, AKT3, TNC, SDC2, PLAUR, OLR1, IL22RA1, BTC, CX3CR1, EGF, MAPT, CSF3R, ACVR2A, MAPK3, CXCR4, IL17RC, VTN, PDGFRB, TGFBR3, SEMA4F, CHGB, TLR3, CCL28, AHNAK, JAG2, SEMA6D, POMC, UCN2, SOCS3, IL19, JAK2, CXCL9, CXCL14, IL6ST, GDF7, ZAP70, LIF, IL24, HLA-A, CCL24, IL6, KCNH2, ARG2, ENDOU, IL12RB2, SOCS1, MUC4, CXCR2, CCL11, RSAD2, PLXNB3, DUOX2, IRF9, EPO, BLNK, HLA-G, PIK3R1, MPO, FGFR3, IL21R, PTN, TNFSF11, ESM1, ACVR1C, GNLY, IL36A, NR2E1, DMBT1, XCR1, CD320, GPER1, CCL3L3, TPM2, VGF, RAC2, CCL20, IL13RA2, PLA2G2A, PTHLH, ADCYAP1R1, IL1B, FAM3B, GREM2, NFKBIE, ADRB2, IL18, TNFRSF18, FAM3D, CXCR1, HLA-B, NMB, CD79A, IL11, OGN, CD70, TACR1, PDGFA, CD40LG, BMP3, PLAU, SEMA4D, IL1A, SEMA3F, NFKBIZ, FGF12, TNFRSF9, PTGS2, SEMA5B, SPINK5, NRG2, STC2, FCGR3B, FPR2, PNOC, ACKR1, RARB, LYZ, FCGR3A, CXCL17, NR3C2, SLURP1, ACKR2, FGFR4, FGF7, PCSK1, CHIT1, RORA, GAST, ACTA1, GDF6, IL1RN, SEMA7A, FGF10, FCER1G, HNF4G, CCL2, MCHR1, SYTL1, DES, IL33, IL7R, NR1D2, CXCL13, CTSG, TNFRSF12A

Column: 12885_2022_9458_MOESM3_ESM.xlsx-Sheet1-Supplementary_table_3_Differentially_expressed_IRGs_in_laryngeal_cancer_by_edgeR
Caption: the screening criteria of adjusted p < 0.05 and |log2fold-change| > 1, we identified **3**  Additional file 3: Supplementary Table 3. Differentially expressed IRGs in laryngeal cancer by edgeR
Genes (254): NRG2, SLURP1, CSF3R, GDF6, CXCR2, CXCR4, VAV3, IL38, ANGPTL1, CHGB, EPO, IRF9, SOCS1, NTF3, VGF, FAM3B, VTN, ADRB2, IL6ST, CCL8, IL17RC, CCL24, AMH, PLAUR, FGF10, NMB, IL33, XCR1, CXCL13, ACVR1C, JAG2, OSM, IL12A, SEMA3E, IL18, ROBO2, CNTFR, FCGR3B, TNFRSF9, CD70, MAPK3, BMP3, LYZ, BLNK, PNOC, XCL1, TNC, MAPT, ARG2, TYMP, TNFRSF8, HLA-A, SEMA4D, RARG, PTX3, NRG1, SEMA3F, CHP1, TACR1, CTLA4, STC2, RAC3, SOCS3, NR1D2, TNFAIP3, BMP8A, NFKBIZ, SPP1, IL22RA1, INHBE, ACTA1, IL17D, VAV2, TNFRSF4, PDGFRB, CCL20, NR4A2, F2R, IL24, PLXNA3, GDF10, CCL7, RORA, HLA-F, PDGFA, CCL5, PDCD1, SAA2, IL1RN, PLXNA1, OGN, BST2, CCR8, SCGB3A1, EGF, MPO, RARB, IL6, CCL3L3, PTHLH, CD320, FGFR3, DUOX2, LOC102724971, ADCYAP1R1, CXCL8, PTH2R, AR, SEMA4F, CCL11, AZGP1, CXCL9, BIRC5, EPGN, CLEC11A, IL1R2, SYTL1, KCNH2, RAC2, LGR5, SSTR2, PTN, CXCL14, IL1A, LIF, GREM1, IL1B, CLDN4, CCR10, ARRB1, AQP9, CTSG, SEMA7A, CXCL11, CYSLTR1, SEMA5B, MIA, ESRRG, BTC, INHBA, NFKBIE, PROC, NR4A1, ICOS, CYSLTR2, OLR1, PCSK1, ZAP70, PLXNB3, TNFSF11, HLA-DOB, GDF7, TFR2, TGFB1, FCER1G, RORC, MCHR1, IL12RB2, PLAU, HLA-G, GPER1, CD1E, CXCL17, IL36A, FPR2, ISG15, GAL, CXCL10, ESM1, AKT3, SLC11A1, CXCL12, SEMA6C, NLRX1, IL22RA2, ITGAV, AHNAK, PIK3R1, SEMA3C, IL36G, IL19, CDNF, VEGFA, FCGR3A, CD1C, IL34, TUBB3, TGFBR3, TGFB3, LEPR, TNFRSF18, MSR1, LTB, TNFRSF10C, NR2E1, ACKR1, CXCL5, ENDOU, TFRC, MMP9, PGF, GNLY, DMBT1, TNFSF18, IL5RA, HNF4G, PPARG, IL21R, LTBP1, NGF, IL11, MAP3K8, UCN2, HLA-B, MUC4, FAM3D, CXCR1, ESR1, ACVR2A, TPM2, PDGFB, CHIT1, TNFRSF17, TPT1, CD40LG, RXFP1, TLR3, ACKR2, ARTN, FGF7, DEFB1, APLN, FGF18, TNFRSF11A, PLA2G2A, SEMA6D, DES, NR3C2, MC1R, CSF2, FOS, TNFSF4, TNFRSF12A, CX3CR1, SPINK5, IL13RA2, CCL2, GREM2, SORT1, GAST, LTBP2, CCL28, FGFR4, IL7R
